Source: Rummagene, which extracts columns of genes from supplementary tables. Genes are given as human symbols even where the study used another organism, and not in the table's order.

Genes (646): ABCB10, ABCC9, ABL1, ABL2, ACBD3, ACLY, ACOT9, ACTB, ACTN1, ACTR2, ACTR3, ADAM12, ADAM17, ADAMTS12, ADAMTS2, ADAMTS3, ADAMTS4, ADAR, ADCY3, ADCY7, ADCY9, ADGRE2, ADIPOR2, AFAP1, AGFG1, AGPS, AHCTF1, AIDA, AIMP2, ALDH1B1, ALDH1L2, AMOTL2, ANAPC1, ANLN, ANTXR1, ANXA5, APBB2, APP, AQP9, ARCN1, ARF4, ARF6, ARFGAP3, ARHGAP21, ARHGAP29, ARHGAP31, ARL13B, ARSB, ASAP1, ASAP2, ASCC3, ASXL2, ATAD2, ATF6, ATL2, ATL3, ATP13A3, AUNIP, AURKA, AZI2, B3GNT2, BACH1, BAG2, BCL9L, BCORL1, BEND6, BEST1, BICC1, BMAL2, BNC2, BPNT2, BUB1, C11orf24, C1GALT1, C1S, C2orf69, C5AR1, CAB39, CAD, CALD1, CALM2, CALU, CANX, CAPZA2, CARNMT1, CAV2, CAVIN1, CCDC71L, CCIN, CCNA2, CCNYL1, CCT4, CDC27, CDH11, CDK14, CDV3, CEBPZ, CENPA, CENPI, CENPL, CENPN, CEP128, CEP55, CERCAM, CERS2, CGAS, CHCHD3, CHM, CHST11, CHST3, CHSY1, CHSY3, CIP2A, CKAP2L, CKAP5, CLIC4, CLMP, CLTC, CMPK1, CNIH1, CNN3, COG5, COL12A1, COL15A1, COL1A2, COL3A1, COL4A1, COL4A2, COL5A2, COL6A3, COLGALT1, COPA, COPB1, COPB2, COPG1, CORO1C, CPD, CPSF2, CRISPLD2, CSE1L, CSGALNACT2, CTHRC1, CTSL, CUL2, CYBRD1, CYTH3, DCAF10, DCLRE1B, DCTN1, DDX1, DDX18, DDX21, DEK, DENND1A, DENND5A, DEPDC1, DERL1, DESI2, DIAPH3, DLGAP5, DNAJA1, DNAJB4, DNAJB9, DPH3, DSE, DUSP14, DUSP3, DYRK3, DYSF, ECPAS, ECT2, EDNRA, EHBP1, EIF2AK2, EIF2S1, EIF4G1, EIF4H, EIF5A2, ELK3, EMC1, ENAH, ENOX2, EPB41L2, EPRS1, ERC1, ERGIC2, ERLEC1, ETF1, EVI5, EXOC5, F2R, FAM114A1, FAM120A, FAM220A, FAM91A1, FAP, FBN1, FBXO11, FCF1, FCGR2A, FER, FERMT2, FEZ2, FGD1, FGD4, FGF7, FIRRM, FKBP14, FKBP9, FKTN, FLVCR2, FMNL2, FMO1, FN1, FNDC3B, FOXM1, FOXN2, FPR2, FSTL1, FUBP3, GALNT10, GANAB, GAPVD1, GARS1, GART, GFM1, GFPT1, GLT8D2, GMPS, GNA12, GNAI3, GNB4, GNG12, GNPNAT1, GOLGA5, GOLGA7, GOLM1, GOLT1B, GPATCH4, GPC6, GPN1, GPR176, GPR180, GPX8, GREM1, GSTCD, GTF3C4, GTPBP4, GUCY1A1, GXYLT2, HACD2, HASPIN, HAT1, HAUS2, HDGF, HDLBP, HEATR1, HEATR5A, HEG1, HIVEP1, HNRNPR, HSPA13, HSPA5, HSPA8, HSPD1, HSPG2, HYCC1, HYOU1, IARS1, IARS2, ICAM1, IFT56, IGF2BP2, IKBIP, IMMT, INCENP, INHBA, IPO11, IPO7, IPPK, IQGAP1, ITGA5, ITGB1, ITGBL1, ITPRID2, ITPRIP, JCAD, JOSD1, KATNAL1, KCMF1, KDELR2, KDELR3, KDM1B, KIF18A, KIF20B, KIF23, KIF4A, KIRREL1, KLF10, KLF11, KLF6, KLHL5, KPNA2, KPNA4, KPNA6, LAMA4, LAMC1, LAMP2, LATS2, LIMK1, LMAN1, LOX, LOXL2, LRRC58, LRRC59, LRRFIP2, LTBP1, LTBP2, LYN, LYSMD3, M6PR, MACF1, MAGT1, MAP2K1, MAP3K20, MAP4, MAP4K4, MAP7D3, MAPK1, MAPK14, MAPKAP1, MBTPS2, MCFD2, MCL1, MCM10, MCM6, MCMBP, MCUB, MELK, MFAP3, MICAL2, MMD, MMGT1, MOB1A, MOB3B, MPZL1, MRAS, MRPL19, MSANTD3, MSH6, MSN, MSR1, MTAP, MTDH, MTHFD1L, MTHFD2, MTPN, MYADM, MYH9, MYO1B, MYO1E, MYO5A, NAA15, NAA35, NBAS, NCAPG, NCBP1, NCF2, NDC1, NEK6, NFIL3, NIPA2, NLN, NMT2, NOCT, NOL10, NPC1, NR3C1, NRAS, NRBF2, NRBP1, NRIP1, NRP1, NRP2, NTAQ1, NUCB2, NUDCD1, NUP153, NUP155, NUP160, NUP205, NUS1, OLFML2B, ORC1, OSBPL10, OSBPL1A, OSBPL8, OSMR, OSTC, P4HA2, P4HA3, P4HB, PAFAH1B1, PAK2, PALM2AKAP2, PANX1, PARVA, PATL1, PCDHGA12, PCMT1, PCNX1, PCYOX1, PDE4B, PDE4DIP, PDGFRB, PDIA4, PDIA5, PDIA6, PDLIM5, PEA15, PEAK1, PELO, PGM3, PICALM, PIK3CA, PJA2, PLAA, PLAUR, PLIN3, PLOD1, PLS3, PLSCR4, PLXNC1, PNMA1, PNO1, POGLUT2, POGLUT3, PPFIBP1, PPP1R18, PPP2R3A, PPP2R5E, PPP4R3B, PRDM1, PRDX4, PRIM2, PRKAR2A, PRKDC, PRPF4, PRRG1, PRXL2C, PSMC1, PSMD1, PSMD2, PSMD5, PTPN12, PUM3, PVR, QKI, QNG1, RAB11FIP5, RAB1A, RAB23, RAB27A, RAB31, RACGAP1, RAD18, RAD23B, RALB, RAP1A, RAP2C, RASAL2, RASSF8, RC3H2, RECK, RECQL, RFK, RIF1, RLIM, RNF19B, RNF216, RNF26, ROCK1, ROCK2, RPN1, RPS6KA3, RRBP1, RRP1B, RSU1, RUSC2, SACK1D, SACS, SAV1, SBDS, SCRN1, SDCBP, SDE2, SDS, SEC23A, SEC23B, SEC24A, SEC24D, SEC31A, SEL1L, SEPTIN11, SEPTIN7, SERBP1, SERPINB9, SET, SETD7, SETX, SGIP1, SGMS2, SGO2, SGTB, SH2B3, SH3KBP1, SH3PXD2B, SHCBP1, SIRPA, SLC12A8, SLC16A1, SLC25A43, SLC25A51, SLC30A4, SLC30A6, SLC30A7, SLC31A1, SLC31A2, SLC39A14, SLC4A1AP, SLC6A9, SLC71A2, SMC4, SMC6, SND1, SNX10, SNX6, SOCS5, SOD2, SPHK1, SPTAN1, SPTBN1, SPTLC1, SPTY2D1, SRBD1, SRGAP2B, SRP54, SRP72, SSR3, STAG1, STARD3NL, STIL, STK3, STRAP, STRN, STX2, STYX, SULF1, SUMO3, SURF4, SUSD6, SUV39H2, SYDE1, SYNC, TAB2, TAF13, TARS1, TASOR2, TBC1D23, TCP11L1, TDO2, TEAD1, TEAD4, TEX10, TEX2, TFG, TGOLN2, THBS1, THBS2, TIMP2, TLN1, TMED10, TMED2, TMED5, TMED7, TMEM200A, TMEM200B, TMEM263, TMEM38B, TMEM39A, TMEM65, TNFAIP6, TPM3, TPM4, TPST1, TRAM2, TRAPPC10, TRIO, TSLIG3A, TSR1, TUBA1C, TUBB2A, UACA, UAP1, UBAP1, UBE2G1, UBE2V2, UBQLN1, UBXN2A, UGGT1, UGP2, UHMK1, USP14, USP32, USP34, USP9X, VAMP7, VCL, VCP, VIRMA, VKORC1L1, VRK2, WAC, WASHC5, WDHD1, WDR3, WDR43, WDR44, WIPI1, WNK1, WWC2, WWTR1, XPO1, XPOT, YARS1, YES1, YIPF5, YKT6, YME1L1, YWHAG, YWHAH, YWHAQ, ZBTB38, ZDHHC9, ZFP91, ZNF281
Column: Table1.DOCX-0-Supplementary_table_1_The_list_of_1_293_genes_positively_associated_with_HBP_signature_identified_by_Pearson_s_correlation
Caption: Click here for additional data file

Genes (645): ACAP2, ACOT7, ADAM19, ADAM9, ADAMTS6, ADGRA2, ADGRE5, ADPRH, AEBP1, AFAP1L1, AFG3L2, AGTPBP1, AHNAK, AKAP12, AKIRIN1, AKT3, ALDH18A1, ALMS1, AMD1, ANGPTL2, ANKIB1, ANP32E, ANTXR2, ANXA1, ANXA3, ANXA6, ANXA7, AP2A1, AP4E1, API5, APOOL, ARHGAP11A, ARHGAP24, ARHGEF17, ARL4C, ARL5A, ARMC1, ARMC9, ARSJ, ASPM, ATF1, ATG4C, ATG9A, ATP10A, ATP11A, ATP11B, ATP1A1, ATP2A2, ATP2C1, AXL, B3GALT9, B3GNT5, B4GALT5, BARD1, BAZ1B, BBX, BCAR3, BCAT1, BHLHA15, BICD1, BLTP3A, BLTP3B, BLZF1, BMP1, BMP2K, BRCA1, BUB1B, BZW1, C1D, C1R, C3AR1, C6orf120, CALHM5, CALR, CAP1, CAPN2, CARM1, CASS4, CAV1, CBL, CCL11, CCN1, CCN2, CCNB1, CCNK, CCNY, CCR8, CCT5, CCT6A, CCZ1B, CD109, CD163, CD274, CD302, CD93, CDC20, CDC42BPB, CDC42EP3, CDC73, CDCA8, CDCP1, CDK12, CDKN3, CENPE, CENPF, CEP112, CEP170, CERS6, CFL2, CHAC2, CHEK1, CHN1, CHST15, CHUK, CIZ1, CKS1B, CLEC5A, CLIP1, CLSPN, CMSS1, CNTLN, COA7, COL10A1, COL16A1, COL1A1, COL5A1, COL5A3, COL6A2, COLEC12, COMMD2, COPS8, CRTAP, CRY1, CSMD2, CTH, CTNNB1, CTPS1, CTSB, CTSZ, CUL1, CYP51A1, CYRIB, DARS2, DBF4, DCAF6, DCBLD1, DCN, DCPH1, DDR2, DEGS1, DENND5B, DHX9, DIAPH1, DIPK1A, DIXDC1, DLAT, DNAAF5, DNAJB5, DNAJC10, DNAJC13, DNAJC3, DNAJC9, DOCK11, DOCK4, DOLK, DPYD, DSG2, DTD2, DUSP12, DYNC1LI1, ECE1, ECM2, EDEM3, EFR3A, EHD1, EHD2, EIF1AX, EIF2S3, EIF2S3B, EIF3A, EIF3J, ELOVL7, EMC2, EMP1, ENPEP, EPB41L5, EPHB2, EPN2, EPS15, ERCC6L, EVC, EXOSC3, EXT1, EXT2, F3, FAM124A, FAM20C, FAM219A, FANCB, FANCM, FAS, FBH1, FBXO32, FBXO45, FERRY3, FGD6, FILIP1L, FKBP10, FKBP15, FLNA, FMN1, FNDC1, FNDC4, FPR1, G2E3, GALK2, GALNT2, GALNT3, GAS1, GAS7, GATA6, GBA1, GCC1, GDAP2, GDI2, GEM, GEMIN5, GFPT2, GINS1, GLG1, GLIPR1, GLIPR2, GLIS3, GLMP, GMFB, GNAQ, GNB1, GOLGA4, GOLIM4, GOLPH3, GOSR2, GPR107, GUCY1B1, GULP1, H2BC12, HABP4, HAVCR2, HBP1, HELB, HEXB, HIPK1, HIPK3, HNRNPK, HPS5, HRH1, HSD17B12, HSP90B1, HTR1D, HTRA2, HUWE1, IAH1, IDH3A, IGDCC4, IGF2R, IL13RA1, IL18R1, IL1R1, IL27RA, IL7R, IPO5, IRAK1, ISCA1, ITGA1, ITGAV, ITGB5, ITPR2, ITPR3, ITSN1, JAZF1, KCNE1, KCTD10, KCTD5, KCTD9, KDSR, KIF11, KIF14, KIF1B, KIF1C, KIF24, KIF2C, KIF5B, KIFAP3, KLF7, KLF9, KLHL15, KLHL20, KLHL7, KNSTRN, KPNA3, KPNB1, L2HGDH, LCLAT1, LDLR, LDLRAD3, LHFPL2, LIF, LIPA, LIPG, LIX1L, LMCD1, LRP1, LRPPRC, LRRC40, LRRC42, LRRC8C, LRRK2, LSM12, LUM, LUZP1, LYAR, MAD2L1, MAMLD1, MAN1A1, MAP3K3, MARS1, MASTL, MATN3, MCEMP1, MCM4, MCUR1, MED14, MED8, MEF2A, MEF2D, MFHAS1, MFSD1, MIB1, MICAL3, MIMS1, MKI67, MMP8, MMS22L, MORC4, MPDZ, MPP1, MRPL3, MSH2, MSRB3, MTMR12, MTMR2, MTMR6, MYC, MYH10, NAA30, NAA50, NAAA, NAB1, NANP, NAV1, NCAPG2, NCAPH, NCK1, NCKAP1, NDEL1, NEK2, NEK7, NEXN, NFE2L1, NFIX, NIBAN1, NID1, NIN, NLRP3, NOLC1, NOMO2, NOMO3, NOTCH2, NRDC, NT5DC3, NT5E, NUCLEOLIN, NUP133, NUP188, NUP98, OAT, OGDH, OGFOD1, OLFML1, OSBPL11, OSGIN2, OSM, OXCT1, P2RX7, P2RY6, P3H1, PALLD, PAM, PAPPA, PAPSS2, PARVB, PBX3, PCDHGA4, PDCD10, PDCL, PDGFC, PDGFRL, PDS5B, PDZD8, PGK1, PGM1, PGM2L1, PHLPP2, PI15, PIK3CB, PIK3R4, PITPNB, PLA2G7, PLAGL1, PLBD2, PLK1, PNP, PNPT1, PODXL, POLE3, POLR1A, POLR1G, POLR3G, POSTN, PPAT, PPIL1, PPP1CB, PPP2R5D, PPP3CA, PPP6C, PPT1, PRDX6, PRKD3, PRMT5, PROS1, PRPS1, PRR11, PRR16, PRRX1, PSAT1, PSMC2, PSMG1, PTBP3, PTGDR, PTPN11, PUS7, PXDN, PYCR1, PYGO1, R3HDM1, RAB18, RAB7A, RABEP1, RAD21, RALA, RANBP2, RAP2A, RAPGEF1, RBM12, RCAN1, REEP3, RETSAT, REXO2, RFC1, RGP1, RHBDF2, RHEB, RHOA, RIC1, RIN2, RIPK2, RNF144A, RNF169, RNF20, ROR2, RPA1, RPN2, RPS6KC1, RRAS2, RRP15, RSRC1, RTCA, RTKN, RUBCN, S100A10, S1PR3, SAMHD1, SAP130, SAR1A, SCFD1, SDHC, SEC13, SEC14L1, SEC22C, SEC24C, SEH1L, SELENOI, SERP1, SERPINE1, SETD3, SFRP2, SFT2D2, SGCB, SGCD, SGO1, SH3RF3, SIGLEC7, SIGMAR1, SLAMF8, SLC11A1, SLC17A9, SLC25A24, SLC2A13, SLC2A3, SLC35A2, SLC35D4, SLC35F6, SLC39A10, SLC39A7, SLC39A8, SLC41A2, SLC44A1, SLC66A3, SLC71A1, SLC8A1, SLC9D1, SLFN11, SLMAP, SMAP1, SMC1A, SMC2, SMCO4, SMG6, SMG8, SMIM13, SMIM3, SMS, SNX30, SNX8, SNX9, SOAT1, SP3, SPARC, SPART, SPIN1, SPIN4, SPIRE1, SRGN, SRPX, SSR1, SSRP1, ST3GAL6, STAG2, STAM, STARD13, STAT1, STAT3, STIP1, STK17B, STK38L, STOM, STT3A, SUMF2, SVEP1, TAB3, TAF4B, TAF5L, TAF6, TBC1D8B, TBL2, TDRD7, TGFA, TGFB3, TGFBR1, TGFBRAP1, THEMIS2, TIPE3, TIPRL, TLR8, TM6SF1, TMCC1, TMCC3, TMEM214, TMEM70, TMOD3, TNC, TNFAIP3, TNFRSF12A, TNPO1, TNPO3, TOR1A, TOR1B, TPBG, TPP1, TRAPPC6B, TRIM44, TRIP13, TRMT61B, TRPC1, TTC27, TTC7A, TTK, TTL, TUBA1B, TUBB6, TUT7, TXNDC9, UBE2A, UBE2E2, UBE3C, UCK2, UFSP2, URB1, URB2, USP1, USP13, USP25, USP37, USP39, UTP20, VANGL1, VAPA, VASN, VCAN, VEGFC, VPS26A, WASHC4, WBP11, XPO5, YY1AP1, ZBTB21, ZC3H14, ZEB2, ZFP92, ZMPSTE24, ZNF106, ZNF143, ZNF770, ZRANB1, ZW10, ZYX
Column: Table1.DOCX-0-Supplementary_table_1_The_list_of_1_293_genes_positively_associated_with_HBP_signature_identified_by_Pearson_s_correlation_4
Caption: Click here for additional data file

Paper: PMC9493074
